Paper: PMC4868905
Source: Rummagene, which extracts columns of genes from supplementary tables. Genes are given as human symbols even where the study used another organism, and not in the table's order.

Column: MI2016-5902947.nxml--Chemokine_systematic_name
Caption: The chemokines associated with cardiovascular disease discussed in the present review are listed in **Table 1**  List of chemokines relevant in cardiovascular diseasesCCR2CCR1CCR1, CCR5CCR5CCR2-3-5Under investigation (GPR30, CCR8, PITPNM3)CCR7CXCR2CXCR3CXCR1, CXCR2CXCR4CXCR5CXCR6CX3CR1XCR1
Genes (18): CCL11 CCL18 CCL2 CCL21 CCL3 CCL4 CCL5 CX3CL1 CXCL1 CXCL10 CXCL12 CXCL13 CXCL16 CXCL2 CXCL5 CXCL8 CXCL9 PF4

Column: MI2016-5902947.nxml--Receptor
Genes (10): CCR1 CCR2 CCR5 CCR7 CX3CR1 CXCR2 CXCR3 CXCR4 CXCR5 CXCR6
